Source: Rummagene, which extracts columns of genes from supplementary tables. Genes are given as human symbols even where the study used another organism, and not in the table's order.

Genes (7): SIRT6 HDAC8 HDAC4 HDAC9 HDAC5 HDAC2 SIRT1
Column: v1.xml-Table_2-HDAC

Paper: PMC7770092
